Paper: PMC13554441 (part 2 of 2)
Gene lists read by software from the paper's tables and supplementary files (Rummagene). Names were converted to human gene symbols, whatever the organism studied; row order is not kept.

Column: mmc1.docx-5-Targets_2
Genes (361): LDB3, GAREM1, RAMP1, SCARA3, TRIB3, HRC, H1-5, NET1, RCAN2, BCL6B, PRDM6, RERGL, FJX1, GALNT17, FBXO32, ADAMTS10, NTN1, LGI4, ADAMTS5, STEAP1, ADAMTS9, SPARCL1, C11orf96, TPPP, CPE, COL8A1, CXCL8, SLC6A16, PTGIR, CDC45, DAPL1, SP5, PIANP, TK1, ADIRF, MAOA, DMKN, EDN1, HMBS, C12orf75, CYP4X1, TSPAN8, WTIP, BIRC5, LPP, PPP1R3C, CLEC14A, NLGN4X, PARM1, TACC3, WWC3, ARAP3, CSDC2, KRT86, ACCS, MYL2, ALDH1B1, PILRB, CNN1, UBE2T, PDPN, ANGPTL4, ITGA7, COL21A1, MAPK8IP3, SCRG1, LDOC1, S100A12, TMEM130, THBS1, ADRA2C, SLC14A1, ITIH4, PDE5A, EFCC1, ASPM, LMOD1, PLN, CACNA1H, KRT7, PGAM2, SELENBP1, MATCAP1, KRT17, DUSP26, RNASE2, CENPW, FHL5, CLDN5, RNF112, SUSD2, SMAD9, SYNPO2, ADH1A, HES4, MTURN, CCL14, MCEMP1, RAI2, KCNJ8, EFHD1, ANGPT2, SYNM, CCNB2, ADH1B, HAND2, NDRG2, MYRIP, LXN, FAXDC2, ST6GAL2, TYMS, TRDN, F3, CST6, COL4A5, CARD10, ELN, FXYD1, ALDH1L1, MFAP4, FGF13, GABRE, TMEM158, ITGA11, PTN, OMD, PTPRD, SMOC1, TMEM35A, CCN5, C1R, CSGALNACT1, PNMT, CYP1A1, EMX2, MYEF2, C7, SOD3, RYR2, LHFPL6, CASQ2, ATP1B2, BDKRB2, PGR, PSORS1C1, PGM5, XK, DPT, NPNT, PLEKHA6, SLC7A2, DACH1, SNCG, PTGDS, ANGPTL2, HRCT1, TMT1A, GPR160, COL14A1, C1S, CCL20, ACTG2, SEC31B, MUSTN1, FMO2, FOXC1, TENT5C, ADSS1, PCLAF, WFDC1, JMJD7-PLA2G4B, CCL26, SGCA, ECSCR, MYH10, MFGE8, SLC30A3, PCDH7, PHGDH, ALCAM, MAPK4, ENPP1, H3C2, SMAD6, RGS7BP, CRIP1, FHOD3, ADAMTS18, CKB, UNC13C, COL18A1, FBLN5, NPTX2, GPR20, MCAM, MYH11, F2RL3, CHRDL2, SUSD5, CD248, SBSPON, TNFRSF25, IGFBPL1, FPR2, S1PR3, GPRASP1, LONRF2, ASPN, EXOC3L2, AMIGO2, NTRK3, OSR2, MICALL2, ITIH3, CCL7, MGP, REC8, C1QTNF1, CDT1, TMEM74B, H3C15, PRRT2, SORBS1, ZNF683, SHC4, KCNAB1, SPOCD1, PLIN2, SLC7A11, DKK3, LTBP2, PLXNB1, RGN, TENT5B, BAMBI, TIMP3, IGFBP5, ID4, RETN, HJURP, DACT3, ADH1C, SLITRK4, C1QTNF7, HEY2, MAOB, TCEAL2, AR, BCL3, ADA, DDX43, RGS5, C1QTNF8, REEP1, MMP23B, FCAR, GGTA1, KCNA5, TAGLN, STAC2, ZNF469, DES, CCDC3, TIMP4, CPLX1, NR2F2, MAMDC2, IGFBP2, RASL12, KCNS3, CLU, P2RX1, MYBL2, NPY1R, EMCN, COL4A1, CDC50B, IRAG1, ITGA8, EFNB2, EGFL7, CKMT2, RYR3, FKBP10, FCGBP, ECRG4, COL5A3, ACADL, CADM3, DMPK, MYL9, SOST, NOTCH3, SMTN, AFAP1L1, PDZRN4, HLF, SMOC2, ARHGEF25, PBK, AGT, APLN, F5, MRAP2, IL11, BMX, CDO1, FUT8, PRUNE2, HMGA1, ACAN, RERG, LAT, HACD1, BCL2A1, PPL, PDE8B, ARHGEF26, RGS11, STEAP1B, TMEM61, PPP2R2B, NUSAP1, ACTBL2, CTHRC1, ZBTB16, NPFF, MT1G, HHIP, FRZB, NXPH3, P2RY6, COLEC11, OXTR, ADGRL4, GULP1, WNT5A, OGN, PLCE1, SEMA3B, GEM, ERAP2, CCDC102B, KAT2A, CRLF1, ITGA10, SLC25A4, RNASE3, RBP7, SH3BGR, CSRP2, CXCL5, GUCY1A1, CPNE5, TUBB3, SLIT3, TSC22D3, MYOM1, ANGPT1, KRT14

Column: mmc1.docx-5-Targets_3
Genes (305): FOSL1, NR2F1, CNR1, BHLHE40, SELP, HSPA1B, PGF, ADGRG1, CCL21, CLCF1, PFKFB3, SLC7A5, KCNJ18, PLA2G2A, PLIN1, FBLN1, TRIB1, ADM, ANKDD1B, FAM43B, ICAM2, RFLNB, SELE, LYVE1, JAM2, NFKBIZ, CXCL14, FZD4, RNF122, MIA, HIGD1B, ROBO4, ARID5A, IER2, MAL, TMEM88, NOVA2, RPS4Y1, PLIN4, PTGS2, PDE2A, SCARF1, SFRP4, C20orf141, TRIL, PDE4B, HSD11B1, UBD, KLF4, SLC51B, SVEP1, DPEP3, DCN, C6, SCN4B, SIK1, LRRN4CL, LDLR, GFRA1, ACKR1, CRISPLD2, PECAM1, SCG2, MEOX2, RGS1, CXCL2, TEF, EGR1, EGR3, KLF2, MDK, ABCA8, CCN1, TAMALIN, PHYHIP, IAPP, ZCCHC13, SEMA3G, IL33, JUNB, ISM1, SOD2, FN1, ZNF311, POLR2J2, INHBB, NR4A1, CCL19, USP9Y, KRTAP19-2, FAM43A, ADGRA2, ABCA6, AOX1, KRT19, ARC, KCNIP3, SULF2, CILP, ADRA2A, MAFF, ANGPTL5, RHOJ, IGFBP4, VPS18, OR52E8, SFRP2, DUSP2, TSPAN18, TCIM, CD86, NDRG4, RASIP1, MSX1, LIPE, DIPK1B, CD69, NOSTRIN, SSTR2, PIK3R5, HSPA1A, RGS2, PRICKLE1, CAVIN2, AANAT, KRT79, PI16, ATF3, LHX6, GPR4, RASD1, RPS4Y2, RSPO3, C3, EMP1, ABCC9, G0S2, DNAJB1, RGS16, STC1, PODN, MED1, CDKN1A, FAM167B, SV2B, VEGFA, RPA4, BDKRB1, JUN, FOSB, ADAMTS4, BICC1, TCF15, RIMS4, SDIM1, CHI3L2, IER3, TNFAIP6, CCL2, CHRDL1, TNFAIP3, AREG, PDGFB, ZC3H12A, RCAN1, ADGRF5, LRRC2, SPNS2, DUSP1, SCARA5, GARIN4, SLCO2A1, DHH, FAM180B, PCDH12, TM4SF18, GAS1, FZD10, HAS1, GFPT2, TNFRSF11B, THY1, FAM107A, ICAM1, COMP, ARRDC3, FAM162B, RBP4, CFD, SEMA5B, PI15, PALMD, HSPA12B, THBD, PODXL, TSPAN7, SOCS3, DDX3Y, HYAL2, BTG2, IFI27, PPP1R15A, HAS2, SNAI1, CCDC66, SLC19A2, MYLK2, MALL, NFKBIA, FAM110D, PLVAP, FGF7, LBP, CISH, FAM216B, KCNK2, S1PR1, CSRNP1, SMARCA4, ITM2A, FLT1, PRKCH, PTGFR, SERTAD1, DSP, FOS, SPON1, TMEM132A, IL6, PRSS36, MGST1, TLE2, CLDN11, CYP1B1, GPR179, REP15, HMBOX1, NEURL1, RAMP3, SPINK13, H1-3, FCER1A, NGFR, SPEN, WNT11, TFF3, PCOLCE, NAMPT, FFAR3, SPTY2D1, CYP17A1, NFIL3, TRIM54, VIT, PRSS35, NR4A2, SHANK3, RDH10, CH25H, S100A5, HTRA3, PPP6R1, MDFI, NR4A3, BMP6, ITGB4, PALM, PSPH, GPIHBP1, ACKR3, SLC2A3, FBXO2, FBLN2, PKN3, ATXN7L2, TNC, ACKR5, IFITM1, GPRC5A, JUND, CSF3, RNF150, SH2D3C, SPINK1, VWF, HBEGF, CIMAP1D, PRAMEF4, PNP, RAP1GAP, GPR183, PCSK1, IGF1, MMRN1, SRPX, TMEM100, IGF2, STEAP4, MAGEB6, NDP, ZFP36, KDR, RHPN1, C16orf89, ALDH1A3

Column: mmc1.docx-6-Targets
Genes (290): ALOX5AP, ANXA8L1, ADRB2, ARHGAP4, CHODL, CCL5, SAPCD1, C1orf162, C19orf33, C16orf89, ASPN, CHURC1, SLC18B1, CASP1, ABCG1, CD163, C1QTNF6, CKMT2, BATF2, ADPGK, BIN2, MEDAG, CLDN23, ANXA3, BAG2, THEMIS2, CCR2, ABHD6, CCL13, ABTB2, ATP6V0A1, ARL4C, CD53, AZU1, CHMP4C, C1QA, CD74, C3, CHAD, TOR4A, AP1G2, ACTG2, AIM2, CHKA, CCRL2, APOE, ACADL, CARD10, ARPC4-TTLL3, RGCC, COXFA4L3, ARL5A, ARHGAP30, BDNF, ARHGAP9, CDC37L1, POPDC1, CFL2, CAMK2G, BCHE, ARSA, AFAP1L1, CCDC142, ACCS, CARD8, C4B, ACP5, DCANP1, BMP2, CIITA, CHTF18, ADORA3, ACTA1, NICOL1, CCNB2, ALOX5, ARHGAP25, ANKLE1, ALDH1B1, CAPG, EVA1C, BCAT1, ALAS2, ASCL2, APCDD1L, CARD9, LMNTD2, PHAF1, ANGPTL7, ANKRD37, C6orf62, CDC42EP4, LAMP5, C1QB, B3GALT6, ASPM, CARD6, C2, BCL6B, CD83, ANO5, CCR7, CCL4, CD300A, SOWAHD, ARHGDIB, CD37, BST2, CCDC102B, CFD, BHLHE40, CDH15, CD33, BTN3A2, PALM2AKAP2, APOC1, CHGA, ARRB2, ASPHD1, CCL3, C2CD2L, C1QC, CD14, FAM241B, CD3G, ARHGEF26, ACBD7, CD84, AVPR1A, APOBEC3A, ANKRD1, ACAP1, ADRA1B, CD2, AARS2, ABRACL, ARRB1, BEX5, CDT1, CD5, ATP6V0C, CD6, ADAMTSL3, AP1B1, ADM, CHI3L1, APOBR, ARID3A, ANGPTL2, GRK2, CCR5, CALM1, ADAMTS14, ADCY7, CHRDL1, CITED4, CEBPE, ADA, MGME1, ALOX15B, ANGPTL5, ACSL5, MTURN, ACRBP, TEPSIN, CA1, ANKRD13D, CD27, CD209, AEBP2, C3orf52, CCL3L3, C3orf70, SMCO4, APCDD1, CARTPT, CILP2, CLC, C14orf132, BGLAP, ATG16L2, CA12, BMPR1A, CHKB, ABRA, ASXL1, AMIGO2, C4A, CCDC154, BTC, SBSPON, CCL18, ANPEP, RHEX, CDH19, APOD, APOC2, CD52, CILP, CDKN3, CEBPA, ADAMTS8, ADAP2, ASIC4, JAML, BATF, CCL15, AOX1, CKB, ADH5, ARAP3, CCR1, CDKN2A, ADAM8, ADAMTS1, CD3D, ARHGEF9, CD68, C5AR1, ATP1B1, C16orf54, CACNA2D4, RTL10, PRXL2B, CASQ2, ARHGAP5, CENPM, CAMP, C1QTNF7, BEX2, EFCC1, ATP6AP1, AKAP12, BIRC5, CA2, BLNK, ABCC8, ADA2, APOOL, AMPH, MCEMP1, CD300C, CDKN1A, ADRA2C, CD163L1, B3GNT5, CAP2, APOBEC3G, MAP3K7CL, BTK, C11orf96, CD300LF, CD40LG, ADH1B, ABCA7, DEPP1, CD96, GRK3, BRAT1, ARHGAP22, CLDN5, C10orf105, ABCC5, BBC3, CLDN11, CD36, PXDC1, CD8A, ALCAM, AQP9, TMEM74B, APBB1IP, CARD16, ANXA2R, ARHGAP27, AHSP, CCDC88B, AOAH, CFP, BHLHE22, CDCA8, ABCA8, ADAMTS4, CHIT1, CCL14, BID, BAG3, AGRN, ACTBL2, CD24

Column: mmc1.docx-6-Targets_1
Genes (292): CX3CR1, DMTN, DLX5, GCHFR, FGL2, CSF1R, CTPS1, FXYD1, FOSB, COL4A4, F13A1, CLEC2B, FBLN1, CTSH, GLUL, FABP5, EIF5A2, FGFRL1, FCGR2C, FHOD3, DNAJB5, FOXC1, EGFL6, DEFA3, GIMAP4, CXCL9, GIMAP6, COL6A1, CTSC, DPEP2, FHL5, DOCK8, FIBIN, FBXW4, GKAP1, CCN1, GNAI2, DHX58, FHOD1, DIPK1B, DACT3, FAM43A, CYB561, GARIN5A, FRK, CSK, GPD1L, DOK7, COL15A1, FCHO1, GPR137B, FASLG, CXCL12, DGKD, CYTL1, CALHM6, COL5A3, GPR132, ELN, ENPP4, DUSP26, DCDC2C, FLI1, RETREG1, DGKZ, FOXL1, GALNT15, GM2A, EPN1, CMTM7, COL3A1, FMNL1, FBXO2, EVI2B, FERMT3, DUSP18, GALNT16, CRISPLD2, DIXDC1, GIMAP1, FYB1, FZD4, COL13A1, CTAG1A, CTSK, CTSA, EPHB4, GADD45A, CSF3, DOCK2, GNG12, CTSB, FCER1G, FAM124B, EFNB1, COL1A1, CLEC11A, FGF1, CORO1A, EEF1E1, GPR34, CTSZ, DENND1C, FBLN5, CPXM1, EMX2, COL5A1, CORO7, ELL2, GJA4, FBXO10, GAB3, FUT4, GDF10, CYBB, FOSL1, FAM78A, EVI2A, GLT1D1, FST, CYRIB, CXCL16, GAS2L3, DPP4, DDAH1, GBP4, GALNT6, CLIC3, COL1A2, CPT1B, DENND4B, EPSTI1, DIO3, GADD45B, COTL1, FOLR2, DNAJA4, FRMD4B, CSF3R, GMPR, CYTH4, FMO3, GPR171, FAM110A, FRY, GADD45G, FCN1, GLB1, EMILIN2, DOK1, FOSL2, F11R, DES, ALKAL2, FCGR2A, CPNE5, FLNC, ADGRA2, DTX3L, CNTN3, CNN1, FBP1, EPB42, FSCN1, CXCL1, CXCR2, ERRFI1, DDIT4L, FSTL3, EGFL7, GNS, FKBP15, EFHD2, CNTN4, CRTAC1, CLEC4A, CXorf65, CMTM2, GIMAP7, CTSS, FPR1, INSYN2A, MICU3, DENND2D, COL5A2, DDIT4, GCOM1, DAB2, FABP4, FGFR3, FCGRT, FGR, CXCL14, SACK1D, CRYAB, GBP5, GAREM1, EID1, CXCL10, CXCR4, DDX21, DBP, COL10A1, CSTB, DCAF8L2, CYB561D1, DSC2, FABP3, DYNLT3, DCUN1D4, FBXO25, GLA, ECM1, CSRP2, ADGRF5, GIMAP2, DEFA4, CYTIP, GFRA2, CPVL, CSDC2, CRTAM, CLTB, FNDC1, FGD3, FUCA1, DCN, GABARAPL1, GPR160, CORO2A, CLN6, GIMAP8, DUSP6, COCH, CXCR3, COL6A3, FERMT2, CLEC10A, ETNK2, GAA, DNASE1L3, CLEC4G, GFPT2, CUL9, CLMP, DAPP1, GPR162, CYBA, CTSD, FAM180B, ACKR1, FGF2, FBXL16, DACH1, CXCL5, SMIM10, CNN2, GPR65, GIMAP5, GMIP, DOCK4, CPNE7, EFHD1, CYB561D2, CST6, COX6A2, FAM20A, CMIP, GNLY, DMP1, CPA3, DOK3, EGR2, CYP27A1, GPC3, CLEC3B, CMTM3, DDX60L, CSRNP1, GPIHBP1, DHRS9, ACKR3, CLIP1, FDXR, FCGR3A, ADGRE2, CLIC4, CLEC18B, GMFG, FBXO41, FOXS1, FTL

Column: mmc1.docx-6-Targets_2
Genes (248): IFIT3, HLA-F, JPT1, INHBA, KLRB1, HEYL, IGLL5, HLA-DRA, LHFPL2, HLA-DQA2, HCAR3, GULP1, GPSM3, HEXD, HP, HLA-DRB4, ITLN1, ITGA1, IGFBPL1, KRT17, LIMCH1, IL4I1, H3-3B, KRT16, KCNJ2, HBD, IRS2, LGALS2, INPP5E, ICA1, LILRB1, ITM2C, LAIR1, SMIM10L2A, LGALS9C, KCNQ1, IRF9, IDH1, KLF9, LAMP3, IL17B, IL32, IFI27, HILPDA, LIMS4, KCNA3, IGF1, JUNB, HENMT1, IGF2BP3, KCNMB1, HJURP, HCK, IFIT1, ITGAL, LCK, GREM2, GSTM5, KCTD9, KDR, LILRA6, HLA-E, KCNAB1, ITGA5, HSPB7, IL27RA, MATCAP1, ITGAM, RUBCNL, IL10RA, LCP2, HLA-DMB, IQCJ-SCHIP1, LMCD1, IRF7, IFIT2, HSPA1B, HBA2, HBG1, KCNN4, LAT2, KCNMA1, KANK1, HBQ1, IL18RAP, HPSE2, LARP6, GZMK, INPP5D, HLA-A, HTRA4, HEXA, IL21R, HLA-DQB1, ITGB7, H1-4, ISG15, LAPTM5, HRCT1, HIGD1B, IAPP, IGLL1, GSTA2, ICAM2, IL17RA, HBM, KCNIP3, LILRB2, KDM5D, HVCN1, ICAM4, GZMB, KCNJ3, PCLAF, ITGA4, HLA-DRB5, ICAM3, LAYN, IL2RB, KLHL42, IFI44L, LIFR, ITGB3, HSD11B1, IMPDH1, HSPB3, GUCA2B, LIPA, HES1, KAT2A, KCNJ5, IL18, ID2, GPRC5A, JMJD7-PLA2G4B, GRB14, GRAMD4, LAMA2, ISG20, ARHGAP45, HPR, KRT18, ITM2A, HEXIM1, H2AC19, IGFBP1, HRC, HOXB6, IRF5, GPX1, CEMIP, LEF1, HAMP, HRK, IFI6, LDB3, KRT25, JAK3, HIGD1A, KCNA5, IKZF1, IL2RG, LEP, LMOD1, HSPB8, GPX3, HLA-DMA, IGFBP6, HCLS1, IGSF6, HMCN1, KRT1, HLA-B, IGFLR1, LILRB3, LDOC1, KCNK5, LHX6, JPH2, GZMA, HLA-DRB1, HAVCR2, HLA-DPB1, ITPR3, HRH1, HHEX, ITGB1BP2, KRTAP6-3, LGMN, LIG1, KLHL17, HLA-DQB2, LMO3, HS3ST2, KIR2DL4, HLA-C, H1-2, HDC, IL1RN, HEMGN, HECW2, IRF1, LILRA4, HLA-G, HBB, IL10, ITGAX, IL7R, LAG3, HLA-DPA1, KCNE3, IFI30, ITGB2, GUSB, LIMK1, IL1B, LGALS9, HDAC10, KLHL6, LILRB4, GPR68, IFIH1, HLA-DQA1, HPGDS, GZMH, ITPKC, IRF8, IGFBP3, H1-1, ITGA8, IL2RA, H1-3, HMOX1, ITGB4, HSD17B6, HSPA12B, HCST, IL17D, LEFTY2, INPP5A, JCHAIN, GREM1, HK3, ID1, HES4, LASP1, IBSP, HS3ST1

Column: mmc1.docx-6-Targets_3
Genes (264): PECAM1, OAS1, MGP, PLA2G4C, NFIL3, MMP15, NCAM1, MS4A2, PKN3, MAP4K1, OMD, LPP, NCF1, PLP1, PDGFD, PLA2G15, OLR1, MSRB3, MPZL2, PDE6G, LRRC8D, MGAT3, NEDD9, LUM, MPO, NDUFAF2, PARP12, NOX4, MYOC, NRROS, LYN, MT1X, NUP62, LOXL2, PARM1, MARCKS, PLN, NPR1, NOVA2, MT1E, PGAM2, MOAP1, PLEK2, MXI1, PDLIM3, NRK, MEIS2, PIK3R2, PIK3CG, LPAR6, P2RY13, MDFI, PI16, IRAG2, LPAR1, MAPK8IP3, OSBPL3, MFSD1, MAP1B, MS4A7, MAP6, MAP3K14, PATL2, NTF3, PCDH20, MS4A6A, PITPNB, PLAU, LY96, PEBP4, MMP12, MYEF2, NEIL1, NPR3, MPP1, NFAM1, NAMPT, PGM5, PLTP, MPEG1, PCYOX1L, NT5DC3, LTB, NRXN3, P2RY8, MATK, NLRC3, NCF2, OLFML2B, NPL, LSP1, PDE2A, NECAP2, MYOZ1, NFYB, NCS1, NXF3, PKD2L1, NEXN, MYOM2, MYBL1, MYO15B, PDGFB, MXRA5, MANSC1, NRP1, PF4, MBOAT1, MAPK13, MOXD1, MGST1, MICALL2, OR51E2, SLC49A3, MMP19, MT1F, LTF, NGRN, PCOLCE2, NUAK2, NPC2, LPL, NFE2, NDST1, PLCE1, MARCO, MMP7, OASL, MOB3A, P2RX4, MMP1, LRCH2, NLRC4, MT2A, PLA2G7, PLD3, MMP3, NXPH3, PILRA, PLD2, MET, MPP7, PCDH12, MS4A4A, MAP3K1, MFAP3L, OGN, MILR1, LY6H, PLBD1, PCOLCE, NOXA1, NIPAL4, NFKBIE, MT1M, PHYHIP, NCKAP1, PLCG2, OSBPL7, NPFF, MAF, MFNG, MYO1F, PILRB, PAQR5, PGR, PLAT, P2RX1, PERP, PDZRN4, PDE1C, NCF4, MT1A, MAOB, MDK, NAIP, OR10S1, MS4A14, MYO5A, MTHFD2, MFGE8, MNDA, MRAP2, P2RY14, MSX1, PARP14, MBOAT7, NR1D1, P2RX7, MRC1, MYL2, MKNK1, MAFF, MYO1G, MNAT1, MX1, MYOM1, PFKFB4, MSR1, OSTF1, NFKBID, MAN2B1, PCDHGB2, PLS3, NUSAP1, PDK4, PBX4, NPY1R, MYOCD, LY86, LONRF2, PLCB2, MMP9, MAP3K11, NOD2, LRFN4, MYO7A, PIM2, PGD, PCP4, MAFB, LRRC55, MT1B, PLA2G2A, NTN4, NCEH1, PACSIN3, MRC2, NLRP12, COXFA4L2, NCKAP1L, NLRP3, NXPH4, PARVG, MYD88, MEI1, NCAPG2, MXRA7, NAP1L5, MAPKAPK3, MAGED4B, MYH10, GSAP, NET1, PLCB4, LST1, OAS2, MC1R, PDE8B, PER1, MME, MYL9, LRRN4CL, LYRM1, PDS5B, MUSTN1, MZB1, OSMR, NDC80, PIF1, NKG7, NABP1, PLEKHO2, NAGPA

Column: mmc1.docx-6-Targets_4
Genes (240): RGL4, PTPRC, PODXL, PTP4A3, SLC29A3, RGS19, SH3BGR, PMAIP1, PPP1R3C, SCX, SECTM1, RHEBL1, SLC25A4, SCO2, PLXNB1, PRAG1, SH2D3A, PTPN6, RALGDS, SERPINA3, RCSD1, RNF115, SGCA, PRCP, RGS10, RHOH, SASH3, REEP1, RASIP1, RBM24, SIPA1, NHERF1, SAP18, RBPMS, RASGRP1, RASD1, PVRIG, SLC7A7, SDC4, RAC2, RASGRP3, RAB37, SLC2A4, SLPI, RXRA, S100Z, PTPN21, PTPRE, PRUNE2, RASSF3, PRSS56, PTAFR, SLC45A3, SERPINE1, RAI2, SAA1, PNOC, SMTN, SLC22A3, PMF1-BGLAP, SLN, SEZ6L2, SLC16A7, RINL, RERG, PLXNC1, RTN1, RASAL3, SH3KBP1, S100A8, SLC43A2, SCGB3A2, SIRPA, PTPRCAP, RASSF2, RASSF8, ROR1, SMPD3, RBM47, NECTIN4, PRR5L, RUNX3, SLAMF7, PTCRA, PTX3, PRKG1, SCRG1, SCARB1, HACD1, SDS, SLA, RAB7B, SAMD9L, RPS6KA1, RNF180, PPBP, SHANK3, PLAAT4, S1PR4, SNCA, RIIAD1, SCAMP5, SLC67A1, PPP1R12A, QPRT, REC8, RHOB, RIN1, RNASET2, RNF125, PPP1CB, SLC6A7, SLCO2B1, SHROOM3, SLC1A3, SBDS, PRDM1, PRKCH, RAC3, PTCHD1, SGK1, SCARF1, SELPLG, SLC17A9, SLC16A5, PSAP, SLC37A2, PNMT, PTPN18, RIPK4, PTGFR, SLC39A14, SIGLEC1, PTHLH, REEP4, RIMBP3, RSAD2, SH2B3, PROK2, RASL10A, RDH10, SLC24A3, POLR2J2, SEL1L3, PPP1R9A, SEMA3D, ROBO4, RASSF4, PPIF, PNMA8A, PYCARD, SLC16A6, POSTN, PPARG, RBFOX3, RHPN1, RRAS2, SNAP25, SEC31B, RTP4, RYR2, RHBDF2, RASGRP4, SLAMF8, RNPEP, SMAD9, RNF135, PTGER3, PSTPIP1, S100P, SIDT1, PTGER4, SLC40A1, SLC12A9, PRRX2, SFRP1, SACS, SLCO4A1, RAMP1, PREX1, SLC31A2, RNF44, RAD9A, S1PR3, SLC38A7, SCHIP1, RSL24D1, POU2AF1, SLC46A1, RAB38, RGS5, PSMB10, RECQL4, SHC4, SLC19A2, SLC15A3, PSMB9, PYDC1, SFN, RCAN2, RASGEF1B, SELE, SELL, RNASE1, SLC2A6, SMPDL3A, RARRES1, SAA2, PTPN22, SELENOP, S100A10, SCD, PPP2R2B, SIGLEC15, PTPN7, RASL12, RNASE6, SKAP1, RGS18, PLXND1, RRP15, RAB42, SH2D3C, PRKAA2, SHISA3, SAP25, SLC25A37, SMAP2, PTK2B, SCARA3, SCARA5, SEMA4D, RAB15, SERPINE2, SAMSN1, SEMA5B, RBPMS2, SLC36A1, SGCD, SDSL

Column: mmc1.docx-6-Targets_5
Genes (212): TNNT1, WNT11, ZGLP1, TBC1D3G, TGFBI, TGM2, WDR43, TRIM25, TMEM176B, TNFRSF21, WIF1, SULF2, ZAP70, SPRY2, TGFB3, TPM2, ZNF157, TCEAL2, SORBS1, TNNI2, STAB1, SYNDIG1, TRIM65, VAMP8, SOST, TMEM181, SOCS2, TRPM2, TMEM176A, TNN, TMEM38B, TESC, STK10, VNN1, TMEM37, TAP1, ZNF469, TNFRSF12A, TRIM36, STAT1, SSTR1, STMN2, ZNF831, SYNM, SPARCL1, TSKU, TMOD1, TOM1L1, TACC3, TRAF3IP2, GALNT17, TMEM61, VIPR2, ZNF671, SRGAP2, SVIL, SPART, SRMS, TMC8, TACSTD2, YAP1, TPSAB1, TNF, TBC1D2, WFDC3, UAP1, TAGAP, TREM2, VHL, TSPAN33, TSPAN18, TDO2, SULT1A2, ZWINT, XAF1, SYNPO2, VDR, CDC50B, STAT2, TRAF3IP3, TLR2, WDFY4, XK, TRAM2, TES, ST6GAL2, SUSD5, SYK, TIPE3, STBD1, TM4SF19, WEE1, UCN, TP53I3, SPI1, DCSTAMP, VSIG4, SPINT1, ZNF837, ZMIZ2, TCN2, TUFT1, VSTM1, VNN2, WDR81, VAV3, WWC1, TECPR1, SRL, UNC13D, VAT1L, TK1, SORL1, TMEM86A, USP53, WFDC1, SRRM4, TSPAN4, TMEM47, SPOPL, TMEM51, TLR7, TLR1, TRIM58, TNFSF14, VGLL3, TMC6, TIFAB, TTYH3, TMEM132A, SOX8, STAC, SNX10, TPPP3, TTLL7, TYMS, UBA2, ST8SIA4, TMEM35A, TSPAN8, TEAD3, TNFSF13B, VASH1, TASP1, VIT, TFEC, STK38L, ZNF862, TLE2, SPP1, TMEM100, SRGN, SRRM2, TSPAN15, TIPE2, ZBTB46, YAF2, TBC1D10C, ZNF683, UNC93B1, VASN, TIMELESS, TFPI2, UCP2, TTC21A, ZBTB21, TUBB3, TCIRG1, TXNIP, TYROBP, TBX21, TPST2, TSPAN2, SYNC, UCK2, STRA6, TIMD4, TM4SF1, TPM1, ZEB1, TC2N, SPSB1, TREM1, VAV1, TIAM1, TMSB15B, TPSD1, TLR4, SNURF, THEMIS, TNFAIP2, VENTX, NME8, STAC3, VMO1, TM4SF18, TAF1C, UAP1L1, UGDH, VCAM1, TNFRSF10C, ST3GAL2, ZSWIM7, UNC5B, THSD4, TTLL11, WDR86, SULT1A4, TNFRSF25, THY1, TNNT3, CAPN15

Column: mmc1.docx-7-Targets
Genes (20): ABHD6, CA2, ADA, CCR5, ADORA3, CASP1, CA12, ANPEP, ALOX5AP, BCHE, ALOX5, ADRA2C, ADAMTS4, CCR2, CA1, AVPR1A, CCR1, ADRB2, BIRC5, BTK

Column: mmc1.docx-7-Targets_1
Genes (20): FGR, FABP4, CFD, CTSB, FBP1, FABP5, EPHB4, FUCA1, CTSS, CTSK, FABP3, CTSD, FGF2, CSF1R, DPP4, FGF1, CXCR3, DDAH1, GAA, CTSC

Column: mmc1.docx-7-Targets_2
Genes (20): GLB1, LIG1, KDR, KCNMA1, HSD11B1, LGALS9, JAK3, HCK, ITGAL, HDAC10, KCNA3, HRH1, HEXA, ITGB7, LCK, IMPDH1, IGFBP3, GPR34, LIMK1, KCNA5

Column: mmc1.docx-7-Targets_3
Genes (20): MAP3K11, LPAR1, MET, NOX4, MMP7, MMP12, MKNK1, PIM2, MMP9, MC1R, PDE2A, MPO, MMP1, NAMPT, MMP3, MAOB, MAP3K14, PGR, MME, PIK3CG

Column: mmc1.docx-7-Targets_4
Genes (20): PLAT, PLA2G2A, PTAFR, PTGER3, PTPN22, RPS6KA1, PTPN7, RNASE1, RNPEP, PTPN6, PNMT, PRKCH, PLA2G4C, PTK2B, PTGER4, RASGRP3, PLA2G7, PTGFR, PTPRC, PPARG

Column: mmc1.docx-7-Targets_5
Genes (18): S1PR3, VCAM1, SSTR1, STAT1, SELE, VDR, SNCA, SERPINE1, TNF, WEE1, VHL, SCD, TYMS, TLR4, TK1, RXRA, SYK, SFN
